Paper: PMC11229346
Source: Rummagene, which extracts columns of genes from supplementary tables. Genes are given as human symbols even where the study used another organism, and not in the table's order.

Column: 41065_2024_Article_325.nxml-Table_4-Gene
Genes (10): AGMAT, AKR1C1, AKR1C3, AZIN2, CBLB, MAP2K6, SCN2A, SCN3A, TLR3, ZAP70
